Paper: PMC11894013
Source: Rummagene, which extracts columns of genes from supplementary tables. Genes are given as human symbols even where the study used another organism, and not in the table's order.

Column: S0031182024000921sup002.xlsx-Tb_rep_1-Gene_Symbol
Genes (14): KRT16, PRSS1, KRT2, ALB, AHSG, KRT10, KRT5, TF, KRT1, KRT9, RPS27A, HRNR, ADAM8, KRT74

Column: S0031182024000921sup002.xlsx-Tb_rep_2-Gene_Symbol
Genes (11): KRT9, KRT2, RPS27A, ADAM8, TF, SERPINA1, KRT10, AHSG, KRT1, KRT14, KRT5

Column: S0031182024000921sup002.xlsx-Tb_WT_control-Gene_Symbol
Genes (9): KRT2, USP7, KRT9, HSPD1, KRT6A, KRT14, KRT10, KRT1, KRT5
